Paper: PMC12547473
Gene lists read by software from the paper's tables and supplementary files (Rummagene). Names were converted to human gene symbols, whatever the organism studied; row order is not kept.

Column: mmc2.xlsx-Sheet1-H3K9ME3_Associated_Genes
Genes (117): HEPHL1, KIF26B, STAP1, PARD3B, ZNF66, NPY1R, PTDSS2, SHTN1, TDO2, LCK, PDE7B, COL13A1, MAP2K5, LYSMD2, TMEM117, H1-7, SLC10A7, AJAP1, DNAH7, KCNMA1, C6orf118, ENPP1, BICC1, AK5, LTBP1, DOK6, C12orf76, ZNF503, FCGBP, COL4A4, PARPBP, SUMF1, KLF7, NCALD, GLT1D1, GALNT9, YJU2, NOSTRIN, KRTAP5-7, TBC1D8B, TSPEAR, NEO1, CPO, COPS9, PDE1C, DNM3, PGR, VWA5A, MIA2, UBE3A, DIP2C, HMGA1, CDH13, DRAM2, GJB1, NDUFAF2, ROR1, ANK3, INPP4B, COL21A1, SMYD3, KCNIP1, FNDC1, OAS2, PLXDC2, ARIH1, ABLIM1, LRIF1, GMDS, VASH2, PRKCB, FRMD4A, ARHGAP10, CYTH4, ARHGAP24, VPS45, AUTS2, GPR148, SERPINI2, RGS6, PPARGC1A, TRIM31, CATSPERB, KANSL1, SBF2, KLHL29, DOCK8, CXCL6, DCAF10, OSR2, EVPL, CMSS1, FAM194C, UNC5A, SLCO3A1, TRPM3, NT5C2, CHRM3, ARSJ, SDK1, LRP1B, RIC8B, NRL, MID1, ASCC3, UNC5B, PCDH9, METTL24, RABGAP1L, KIAA0825, CERS3, KSR2, TLL1, SLC27A6, HOXD13, ZC3H11D, ITPR1
